Source: Rummagene, which extracts columns of genes from supplementary tables. Genes are given as human symbols even where the study used another organism, and not in the table's order.

Genes (13): VEGFA, DLL1, SFRP2, SNAI2, FGF2, GLI2, E2F1, BMP6, JAG2, WNT10A, SMAD1, SHH, CAV1
Column: 443.nxml--Symbol
Caption: cell proliferation and so on were enriched in profiles 0, 3, 4, and 7 (**Table 3**)  DEGs annotated to different GO functions belonging to different profiles are involved in the development of feather folliclesGLI2SHHFGF2CAV1SFRP2WNT10AE2F1VEGFADLL1JAG2SNAI2SMAD1BMP6

Paper: PMC7003092
